Paper: PMC8604824
Source: Rummagene, which extracts columns of genes from supplementary tables. Genes are given as human symbols even where the study used another organism, and not in the table's order.

Column: 418_2021_Article_2019.nxml--Gene
Caption: Cultured human GCs were washed thoroughly with **1**  Oligonucleotide primer sequences, annealing temperatures, amplicon sizes and referencesCOX4CYP11A1CYP19A1GJA1OPA1RPL19StARTOMM20
Genes (6): CYP11A1 CYP19A1 GJA1 OPA1 RPL19 TOMM20
